Source: Rummagene, which extracts columns of genes from supplementary tables. Genes are given as human symbols even where the study used another organism, and not in the table's order.

Genes (7): AK6, AK4, AK7, AK1, AK2, AK3, AK5
Column: sensors-22-09350.nxml--Subject
Caption: subjects with a transfemoral amputation participated in the study. Subject characteristics are shown in **Table 1**  Subject informationAK1AK2AK3AK4AK5AK6AK7

Paper: PMC9736589
